Paper: PMC11069553
Source: Rummagene, which extracts columns of genes from supplementary tables. Genes are given as human symbols even where the study used another organism, and not in the table's order.

Column: 41598_2024_Article_61011.nxml-Table_1-Targets
Genes (7): CASP3, IL6, TP53, AKT1, PTGS2, TNF, STAT3

Column: 41598_2024_61011_MOESM1_ESM.xls-Sheet1-Unnamed_1
Genes (318): PTEN, NR3C2, CDK4, SHMT1, MDM2, RXRG, OCA2, ALDH7A1, GPR55, GSTM2, CCND1, DGKA, CYP17A1, FOSL2, SUMO1, SLPI, GABRG3, IL6, CHRNB2, HSD3B1, DMGDH, PDE10A, PIK3CG, RASA1, CYP1B1, ADRA1D, PRKACA, HTR2C, APOH, SOAT1, IL1B, IFNG, E2F1, IGFBP3, PSMD3, GABRA1, POR, CHRM1, ASCL1, PPARG, CNR1, CTSD, FCER1G, MAPK14, VDR, TEP1, SLC6A3, GSK3B, TP53, MMP3, CALCR, CASP8, KCNH2, APOA2, CCL2, RELA, ESR1, RAF1, APOD, ADRA2C, CRP, IL13, CASP7, BBC3, FOS, SIX3, DRD1, NCF1, NCOA1, MMP9, LTA4H, CYP1A1, HRH1, CRYZ, SOAT2, CASP1, STAT1, PSMG1, RUNX1T1, CHEK1, NR3C1, NOX5, BCHE, EGLN1, ADRA1B, CXCL10, FN1, BCL2, PON1, HAS2, NCOA2, MAPK8, HK2, DCAF5, CYCS, BCL2L1, IL10, OPRK1, GABRA2, SEC14L2, IL1A, ADRA2A, AP3D1, MET, MTNR1B, EDNRA, DRD2, SPP1, NR1I2, DRD3, TOP1, ADCYAP1, DIO1, SRD5A1, CHEK2, HTR2B, PRKCD, PRSS1, NFKBIA, MGAM, TGFB1, ACP3, TDRD7, BIRC5, CASP3, ELK1, DNM3, HTR1D, AKR1B1, CAV1, CACNA1S, CNR2, SEC14L4, GRIN1, BAX, ADH1B, CDK1, ABCC2, PLA2G4A, CHRM5, RXRB, HTR3A, HSP90AB1, MGLL, MT-ND6, HSD3B2, PRKCB, CCR7, RASSF1, HTR1A, PCNA, CETP, TYMS, VEGFA, PTGER3, IGF2, PCOLCE, FASN, ATP5F1B, EGF, F3, CYP3A4, SLC2A4, FNTA, PAWR, ABCG2, CDKN2A, F7, CD36, E2F2, CYP19A1, NRG1, MPL, CXCL11, JUND, TYR, NQO1, ALOX5, NOS3, CAV3, ERBB3, PLAT, TPH1, TNF, SLC6A4, NFE2L2, ODC1, PTGS1, TYRP1, ADRA1A, RUNX2, TOP2A, CD40LG, PTGES, IRF1, CHUK, CD44, XDH, CASP9, CCNB1, CHKA, DPP4, FASLG, STAT3, COLQ, SEC14L3, CHRM2, NFATC1, GJA1, PIM1, PPARA, PRKCA, PPP2CB, PTPN1, SCN5A, IKBKB, CHRNA7, CHRM3, ACHE, GPR143, PYGM, KCNMA1, PLIN5, MMP2, MTOR, SELE, ECE1, AHSA1, CXCL8, CTRB1, ADRB2, SLC5A7, NR1I3, OPRD1, ADH1C, PPARD, OPRM1, MCL1, ITGB3, ADRA2B, HSF1, GSTP1, ACACA, DRD4, INSR, SLC6A2, MAP2K4, DUOX2, CXCL2, MTTP, CAT, ADRB1, DRD5, PGR, AHR, SERPINB7, EDN1, ESR2, CDH8, FCER1A, GABRA5, MTNR1A, MAP2, ABHD6, TH, HPSE, DCLK3, HSPB1, AKR1C3, GSTM1, NPEPPS, MPO, RXRA, IL2, PPP3CA, DCT, XIAP, EGFR, ICAM1, NPM1, GRIA2, EIF6, CCNA2, MYC, SERPINE1, PAH, PTGS2, ERBB2, ANXA1, AR, NOS2, VCAM1, CYP1A2, HTR2A, C3, HTR1B, IER3IP1, PDE3A, CDKN1A, KDR, IL4, AGRN, MMP1, HMOX1, MAPK1, FOSL1, VKORC1, ADCY2, RB1, CDK2, APP, AKT1, THBD, ENPP6, PPP2CA, PLAU, CLDN4, HIF1A
